Paper: PMC7605438
Gene lists read by software from the paper's tables and supplementary files (Rummagene). Names were converted to human gene symbols, whatever the organism studied; row order is not kept.

Column: 41436_2020_Article_880.nxml--Coding_sequence_impact
Genes (8): TSC2 FANCA ATM RAD51C TP53 NSD1 PALB2 BRCA1
